Paper: PMC11919448
Gene lists read by software from the paper's tables and supplementary files (Rummagene). Names were converted to human gene symbols, whatever the organism studied; row order is not kept.

Column: goaf021_supplementary_data.docx-2-Gene
Genes (5): IL6 CCL5 GAPDH HMGB1 CXCL16
